Source: Rummagene, which extracts columns of genes from supplementary tables. Genes are given as human symbols even where the study used another organism, and not in the table's order.

Genes (13): CCR5, CD27, CD38, CD4, CD69, CD8A, IL10, ITGAE, NFATC1, PCNA, S1PR1, SDC1, TNFRSF4
Column: awy151.nxml--Primary_antibody
Caption: to the antigen retrieval step. Antigen retrieval procedures used for immunohistochemistry are listed in **Table 1**  Antibodies and immunohistochemistryCD3CD8CD20CD4CD8-βCD138PCNAMcm2Ki67OX40NFAT2CD27CD38CCR5PD-1TGB-β1IL-10Granz BCD103CD69S1P1CD45RACleaved Caspase 3Human Ig

Paper: PMC6022681
